Paper: PMC3232092
Gene lists read by software from the paper's tables and supplementary files (Rummagene). Names were converted to human gene symbols, whatever the organism studied; row order is not kept.

Column: DARU-19-126.nxml--Batch_Code
Caption: The entrapment efficiency of different formulations (**Table 2**)  Physical characteristics of w/o/w multiple emulsion formulation (Mean±S.D, n=3)20 rpmC1C2C3C4C5C6
Genes (11): BBS9, C12orf57, C2, C3, C4A, C5, C6, C7, C9, PLAC8, SUPT20H

Column: DARU-19-126.nxml--Batch_code
Caption: The entrapment efficiency of different formulations (**Table 2**)  Physical characteristics of w/o/w multiple emulsion formulation (Mean±S.D, n=3)20 rpmC1C2C3C4C5C6
Genes (5): C2, C3, C4A, C5, C6
